Source: Rummagene, which extracts columns of genes from supplementary tables. Genes are given as human symbols even where the study used another organism, and not in the table's order.

Genes (502): A2M, ABCA1, ABCC6, ABCC8, ACE, ACTA1, ADD1, ADH1B, ADH1C, ADRB2, ADRB3, AGRP, AGT, AGTR1, AKT1, AKT2, ALOX5, ALOX5AP, AMT, ANTXR1, APBB2, APC, APOA1, APOA2, APOL2, APP, AR, ARHGAP26, ASCL1, ASPN, ATM, ATP1B1, ATXN2, AURKA, AXIN1, AXIN2, B2M, BAAT, BARD1, BAX, BCKDHA, BCKDHB, BCL10, BCS1L, BDNF, BLMH, BMP2, BMPR1B, BRAF, BRCA2, BRIP1, BUB1B, CALCR, CALR, CARTPT, CASP10, CASP8, CAV3, CBFB, CC2D2A, CCL11, CCL2, CCND1, CD209, CD244, CD82, CDH1, CDKAL1, CEBPA, CFH, CFHR1, CFHR3, CFTR, CHEK2, CHI3L1, CHIC2, CHRNA1, CHRNA4, CHRND, CHRNG, CIITA, CILP, CISH, COA8, COL11A1, COL17A1, COL1A1, COL1A2, COL5A1, COL5A2, COL6A1, COL6A2, COL6A3, COL9A2, COL9A3, COMT, COX10, COX15, COX20, COX6B1, COX8A, CTLA4, CTNNB1, CTRC, CYP1B1, CYP2A6, CYP2C9, CYP3A5, DAO, DBT, DCC, DCLRE1C, DCTN1, DISC1, DLC1, DLEC1, DNASE1, DRD3, DTNBP1, ECE1, EDN3, EDNRA, EGFR, EGR2, EIF2B1, EIF2B2, EIF2B3, EIF2B4, EIF2B5, EMX2, ENPP1, EP300, EPHX1, EPHX2, EPOR, ERBB2, ERCC6, ESR1, ETFA, ETFB, ETFDH, ETV6, F13A1, F2, F5, F7, F9, FASLG, FASTKD2, FCGR2A, FCGR2B, FGA, FGB, FGF10, FGF23, FGFR2, FGFR3, FGG, FKBP5, FLCN, FLT3, FLT4, FOXI1, FOXO1, FOXP3, FOXRED1, FUZ, GABBR2, GABRA2, GALNT3, GATA2, GATA4, GATA6, GBA1, GCGR, GCK, GCLC, GCLM, GCSH, GDF1, GDF5, GDNF, GHR, GHRL, GJA1, GJB2, GJB3, GJB4, GJB6, GLDC, GNB3, GP1BA, GP1BB, GP9, GPC3, GPD2, HABP2, HAVCR1, HBA1, HBA2, HBB, HBG1, HBG2, HFE, HIP1, HLA-DQB1, HLA-DRB1, HLA-G, HMGA1, HMMR, HMOX1, HNF1A, HNF1B, HNF4A, HNMT, HRAS, HTR2A, IDH1, IFNG, IFNGR1, IGF2BP2, IGF2R, IL10, IL13, IL1B, IL1RN, IL21R, IL4R, IL6, INS, IRF1, IRS1, IRS2, ITGB3, ITGB4, ITIH4, ITPR3, JAG1, JAK2, KCNJ10, KCNJ11, KDR, KIF1B, KIT, KL, KLF6, KRAS, KRT14, KRT5, KRT81, KRT83, KRT86, LAMA3, LAMB3, LAMC2, LDLR, LGALS2, LIPC, LPP, LRP5, LRP8, LTA, LYZ, LZTS1, MAD1L1, MAP3K8, MAPK8IP1, MAPT, MAX, MC3R, MC4R, MCC, MET, MINPP1, MLF1, MLH1, MLH3, MLLT10, MLLT11, MMP1, MN1, MPL, MPO, MPZ, MS4A2, MSH2, MSH6, MSR1, MTHFD1, MTHFR, MTNR1B, MTR, MTRR, MUC7, MXI1, MYH3, MYH7, MYLK2, NDUFA1, NDUFA10, NDUFA11, NDUFA12, NDUFA2, NDUFA9, NDUFAF1, NDUFAF2, NDUFAF3, NDUFAF4, NDUFAF5, NDUFAF6, NDUFB3, NDUFB9, NDUFS1, NDUFS2, NDUFS3, NDUFS4, NDUFS6, NDUFS7, NDUFS8, NDUFV1, NDUFV2, NEFH, NEUROD1, NF1, NF2, NFKBIL1, NKX2-5, NOS2, NOS3, NPM1, NQO2, NR0B2, NRAS, NSD1, NSD3, NUBPL, NUP214, OAS1, ODC1, OGG1, OLR1, PADI4, PAX3, PAX4, PAX6, PAX7, PAXIP1, PDCD1, PDGFB, PDGFRA, PDGFRL, PDLIM4, PDX1, PHB1, PHF11, PHOX2B, PICALM, PIK3CA, PITX2, PLA2G2A, PLA2G7, PLAU, PMP22, PMS2, POMC, PPARG, PPARGC1B, PPM1D, PPP1R17, PPP2R1B, PRF1, PRKCH, PRKN, PRPH, PRPH2, PRSS1, PRSS2, PRX, PSMA6, PTCH1, PTCH2, PTEN, PTGIS, PTPN1, PTPN11, PTPN12, PTPN22, PTPRJ, RAD51, RAD54B, RAD54L, RAG1, RAG2, RASA1, RASSF1, RB1, RB1CC1, RCBTB1, RDH5, REN, RET, RETN, RFX5, RFXANK, RFXAP, RGS5, RHO, RLBP1, RNF139, RNF6, RPGRIP1L, RTN4R, RUNX1, SCGB3A2, SCNN1A, SCNN1B, SCNN1G, SCO1, SDC3, SDHA, SDHB, SDHC, SDHD, SELE, SELENON, SELP, SERPINA1, SH2B3, SH3GL1, SHH, SIM1, SIX3, SLC11A1, SLC22A4, SLC26A4, SLC2A2, SLC30A8, SLC36A2, SLC49A4, SLC67A1, SLC6A19, SLC6A20, SLC6A3, SLC6A4, SMAD4, SMARCE1, SNCA, SNCB, SOD1, SORL1, SP110, SPINK1, SPINK5, SRGAP1, STK11, SUFU, SURF1, SYN2, TACO1, TAP1, TAP2, TAPBP, TBP, TBX1, TBXT, TCF7L2, TERT, TGFB1, TGFBR2, THBS2, THPO, TIRAP, TJP2, TLR2, TLR4, TMEM127, TMEM67, TNF, TNFSF4, TNNI2, TNNT3, TP53, TPH2, TPM2, TPM3, TREX1, TSG101, UCP1, UCP3, VANGL1, VANGL2, VDR, VHL, VKORC1, WFS1, WT1, WWOX, XRCC3, XYLT1, XYLT2, ZFHX3, ZFPM2
Column: 12918_2017_519_MOESM1_ESM.docx-0-Gene_symbol
Caption: To evaluate the proposed network and algorithm, we used the 633 genes in the **1**  The 633 disease genes corresponding to the 113 phenotypes collected from the OMIM database. Table S2. The 572 disease genes corresponding to the 54 diseases which are included in the DisGeNET database (DOCX 68 kb)

Genes (401): ABCC8, ABCC9, ABL1, ACE, ACTC1, ACTG1, ACTG2, ACTN2, ADAMTS2, AFF4, AGK, AIFM1, AK2, AKT1, AKT2, ALMS1, ANG, AP1S1, APC, APOB, APOE, APP, AQP2, ARHGAP26, ARL11, ATM, ATP1A3, ATP2A1, ATP2A2, ATP6V1B1, ATXN2, AVP, AVPR2, B4GALT7, BAG3, BAP1, BCL2, BCR, BCS1L, BDNF, BIN1, BRCA1, C1R, C3, CACNA1D, CASQ1, CAT, CAV3, CBFB, CBL, CCND1, CD151, CD28, CD46, CDH23, CDKN2A, CEBPA, CFB, CFI, CFL2, CHCHD10, CHMP2B, CHRNG, CHST14, CHSY1, CIITA, CITED2, CLCN2, CLDN14, CNR2, CNTN1, COCH, COL11A2, COL17A1, COL1A2, COL2A1, COL3A1, COL4A1, COL6A1, COL6A2, COL6A3, COL7A1, CP, CPT2, CRH, CRHR1, CSF1R, CSRP3, CTLA4, CTNNB1, CYP19A1, CYP7A1, DAO, DARS2, DES, DIS3L2, DMD, DNM2, DNMT1, DPYD, DRD2, DSP, DSPP, DUSP6, DYSF, ECEL1, ELOVL4, EPHA4, ERBB4, ERCC6, ESPN, ESRRB, EYA4, FAM111B, FBXO7, FGF17, FGF3, FGFR1, FHL1, FIG4, FKTN, FLNC, FLT3, FOXC2, FOXP3, FREM3, FUS, GAD1, GCK, GFER, GGCX, GIGYF2, GJA5, GJA8, GJB2, GJB3, GJB6, GLE1, GLIS3, GLO1, GNAS, GNE, GRN, GRXCR1, GSK3B, GYG1, HADHA, HADHB, HDAC4, HNF1A, HNF1B, HNF4A, HNRNPA1, HOXB13, HOXD13, HSD17B4, HTR7, HTRA1, HTRA2, HTT, IER3IP1, IHH, IL4, IL6, ILDR1, ING1, INS, INSR, IRS1, ISCU, ITGA3, ITGA6, ITGB4, JAK2, KBTBD13, KCNJ11, KCNK2, KCNQ4, KIT, KLF11, KMT2A, KRAS, KRIT1, KRT14, KRT5, LDB3, LDLRAP1, LEP, LEPR, LHFPL5, LMNA, LPL, LRPPRC, LRRK2, LRTOMT, MAGI2, MAP3K7, MAPK8IP1, MATR3, MEGF10, MET, MIF, MLC1, MLH1, MSRB3, MT-ATP6, MT-CO2, MT-CYB, MTHFR, MTM1, MTMR14, MYBPC3, MYC, MYF6, MYH11, MYH14, MYH2, MYH3, MYH6, MYH7, MYH9, MYL2, MYL3, MYLK2, MYO15A, MYO6, MYO7A, MYOT, NDUFS1, NEUROD1, NEXN, NF1, NHERF1, NOG, NPM1, NPY, NR3C1, NR4A2, NRAS, NRG1, NTRK2, NUMA1, OGG1, OPTN, OSMR, OTOF, P2RX7, PARK7, PAX3, PAX4, PAX5, PCDH15, PCSK1, PCSK9, PDE3A, PDX1, PER2, PEX1, PFN1, PIEZO2, PIK3CA, PINK1, PJVK, PLA2G6, PLAGL1, PLEC, PLN, PLOD1, PLOD3, PML, PNPLA2, POMC, PON1, PON2, PON3, POU4F3, POU6F2, PPARG, PPARGC1A, PPP1R3A, PRKAG2, PRKAR1A, PRKN, PRLR, PRNP, PRPS1, PSEN1, PSEN2, PTCH1, PTEN, PTGS2, PTHLH, PTPN11, PTPN22, PTPRQ, PUS1, PYGM, RAB40AL, RAD51C, RAF1, RAI1, RARA, RB1, RBCK1, RBM20, RDX, RELN, RFX5, RFXANK, RFXAP, RHBDF2, RNASEL, RNASET2, RNF139, ROR2, RPGR, RSPO1, RUNX1, RYR1, S100A10, SAMD9, SCN5A, SCO2, SCP2, SDHA, SERAC1, SETBP1, SETX, SGCD, SGCE, SH2B1, SH2B3, SIGMAR1, SLC17A8, SLC26A4, SLC29A3, SLC2A4, SLC34A1, SLC39A13, SLC4A11, SLC6A4, SMAD4, SMO, SNAP25, SNCA, SOD1, SQSTM1, STAC3, SUFU, TAP1, TAP2, TAPBP, TARDBP, TBK1, TBX21, TECTA, TFE3, TGFBR2, THBD, TMC1, TMEM70, TMIE, TMPO, TMPRSS3, TNF, TNFRSF11B, TNNC1, TNNI3, TNNI3K, TNNT1, TNNT2, TNXB, TP53, TPM1, TPM2, TREM2, TRIOBP, TRMU, TRPM7, TRPV4, TSC1, TTN, TTR, TYROBP, UBA1, UBQLN2, UCHL1, UNC13A, VAPB, VCL, VCP, VHL, VIPAS39, VMA21, VPS33B, WFS1, WNT1, YARS2, ZBTB16, ZFP57, ZNF469
Column: 12918_2017_519_MOESM1_ESM.docx-1-Gene_symbol

Genes (20): ADRB2, ADRB3, AGRP, CARTPT, ENPP1, ESR1, GHRL, HNF4A, LEP, MC1R, MC3R, MC4R, NR0B2, POMC, PPARG, PPARGC1B, SDC3, SIM1, UCP1, UCP3
Column: 12918_2017_Article_519.nxml--Prostate_cancer
Caption: top 20 ranked genes as predicted disease genes and listed the results in Table **3**  Top 20 predicted disease genes for obesity, prostate cancer and lung cancerGene symbolEGFRERBB2BRAFKRASCASP8PIK3CAPARK2FASLGMAP3K8RASSF1IRF1ERCC6SLC22A18PPP2R1BDLEC1HRASAKT1TP53GRB2TGFBR2

Genes (20): AR, BRCA1, BRCA2, CD82, CDH1, CHEK2, CTNNB1, EGFR, HIP1, KLF6, MAD1L1, MAD2L1, MAX, MSR1, MXI1, MYC, PTEN, SIN3A, TP53, ZFHX3
Column: 12918_2017_Article_519.nxml--Unnamed_4

Genes (20): AKT1, BRAF, CASP8, DLEC1, EGFR, ERBB2, ERCC6, FASLG, GRB2, HRAS, IRF1, KRAS, MAP3K8, PIK3CA, PPP2R1B, PRKN, RASSF1, SLC67A1, TGFBR2, TP53
Column: 12918_2017_Article_519.nxml--Unnamed_7

Paper: PMC5718078
